Paper: PMC12767426
Gene lists read by software from the paper's tables and supplementary files (Rummagene). Names were converted to human gene symbols, whatever the organism studied; row order is not kept.

Column: MI-2025-8710699-s001.xlsx-Sheet1-Ridge_regression_coefficients_of_the_efferocytosis-related_prognostic_model
Genes (26): PEAR1, AXL, TREX1, RAC2, CFB, C2, FCN2, XKR9, MARCO, LRP1, ITGAV, C3, RHOH, FCN3, XKR8, SPG11, TREM2, XKR7, RAC1, MEGF10, NR1H3, RHOBTB1, TGM2, CD36, CABP1, TYROBP
